Paper: PMC6719800 (part 4 of 4)
Source: Rummagene, which extracts columns of genes from supplementary tables. Genes are given as human symbols even where the study used another organism, and not in the table's order.

Column: NIHMS1538149-supplement-2.xlsx-P_GSK-LSD1_6D_UP_GENES-GeneName
Caption: or DMSO, RNA-seq differential gene expression analysis identified many more genes as upregulated (863) (**Tables S1A**)
Genes (1625): WNT9A NDUFA10 UPK3BL1 RNF222 RPL24 JTB RPL6 UBXN2B KRT6B SVIP IL36G SPIDR UQCRC1 FUT2 CSF2RA BAG3 KLRG2 RTKN2 CTDSPL LMNB1 HSPA4L EPAS1 FGF9 AIFM2 STEAP4 TMEM62 IPPK PTTG1 MANEAL ALOX15B HSPA2 RPS6KL1 FZD6 CDSN SMOC1 VDR GLDC ANKRD22 P4HTM PLD1 CAMK2B CDH1 LGALS8 FAM135A EIF3D ADAP1 CWH43 CYP4F22 MAP3K5 GPR160 DBNDD1 TKT TRAK1 RAB3IP TCEA3 ACSL1 ZDHHC23 RPL10 KCNMA1 SORBS2 PIWIL4 S100A14 ST6GALNAC2 EMILIN2 RASEF GPI EPHB3 SEPTIN9 C1orf74 PLA2G4E GJB4 GPR37 ARHGEF16 CA2 GSTP1 MINDY1 TRNP1 KHDC4 DENND11 POLR1B RTN3 RPL9 IVL MYH14 ZDHHC21 EEF1B2 ABCA3 RAB3D TALDO1 FAM25G SLC26A6 SOX6 ECH1 NEK9 ATP8B1 SRPX2 MTUS1 TTC1 RPS6 PGLYRP3 RPL29 FOXN1 RAB11FIP1 ETHE1 MNX1 DPH1 C1QTNF6 METRNL KLK9 VPS13A UNC13D ABHD6 SLC44A3 LYSMD2 ZNF664 SERPINB3 SIPA1L2 ADGRG1 RPSA2 ARL4A CAPN8 CASZ1 LRRC20 SOWAHB CSTA SLC22A23 LGALS7B EXOSC7 AFDN ZEB1 SYNE2 RAPGEFL1 ARHGEF10 S1PR5 ERICH5 ULK3 KIF13B USP2 TMPRSS4 S100A7 GRHL2 CAMK2N1 RPL15 RPL10A CYB5R1 TFPI2 RAB19 TNFAIP2 AGAP1 ACO2 CAPNS2 BSPRY RPL34 MKNK1 RPL18A RPS6KA2 PPFIBP2 NFATC2 PGD RPL7 SPRR3 PRR15 AHSA1 RPL31 ARL8A A2ML1 LARGE2 UGT1A6 HOOK1 TMBIM1 TSPAN15 TMPRSS13 TRIM29 CYP3A5 MYOF ANKRD18A IRF2BP2 TNS4 POLR2J3 PRODH CALB1 GOLT1A PRPS1 RACK1 PHOSPHO2-KLHL23 RALGPS1 POLR2M CMTR2 RPS16 SLC2A11 S100A16 PLCD1 SPNS2 LRP11 FGF11 COX7A2 TEC FKBP5 VAV1 TWNK EVPL PSORS1C2 SQOR EIF4A2 TINCR SYNJ2 MDH2 CSTB FUT4 FASTKD5 NUP210 MAML3 MARVELD3 ATP8B3 KANK1 MAP2 SH3GL2 LOC102724023 NMNAT3 ELFN2 DHTKD1 RPS27A NCCRP1 PDGFB COXFA4 CLXN CPVL POU4F1 PLEKHA7 RCOR1 PSME1 RAP1GAP MPV17L FLNB KRTDAP GBP6 RAPGEF4 CAST CIAO2B SERPINB2 FN3K RPL41 L3MBTL4 PIM1 EIF4B CELSR2 CLDN7 AHNAK SNAI2 CALML3 CASP4 SDHA C1orf115 SLC20A2 SLC25A23 KLK10 VGLL3 GPSM2 CYP1A1 ADAMTS15 SARM1 PADI3 ATP2C2 BCKDHA PRSS22 ATP12A SGPP2 KBTBD11 PABPC1 PCM1 KRT24 PHKA1 TM7SF3 B3GNT3 RPL35 STOM PRKAA2 RPL30 ASRGL1 ABCC5 RPLP2 LDAF1 SLC17A5 ZMIZ2 RPL3 RGL2 DEFB1 RPS28 POLL SLC10A6 LCN2 EDN1 FKBP4 CBX7 SIK1 SERPINB4 PROM2 CELF2 NFATC4 GRB7 NDE1 RPL8 SERPINB5 SPINT2 FBP1 KRT15 SCNN1G SCNN1B KLHL36 ANPEP MAP7D2 ABRACL RPS7 SMAP1 TM4SF1 SLC20A1 TGFBRAP1 LTBP3 MISP PNCK LURAP1L HSBP1L1 RPL13A PRMT5 CYB561 SLC25A4 SPRR1A S100A6 PADI1 KRT18 BLNK SMARCD2 HMSD HYAL1 SLC44A4 MYO6 BAIAP2 SAPCD2 PRR36 ENPP4 EPPK1 LRRC4 ATG4D RPL36 ABLIM3 DSG3 SPRR4 TMC4 E2F2 NAXE RPS18 SATB1 CCDC88C HS6ST2 TMEM184A AP1S3 POLR2A AKR1C2 ATP6V0E2 MYO5B PLAUR GDA HPCAL1 ISYNA1 IL17RE AMIGO1 RNF208 RALGAPA1 TMTC1 PNLIPRP3 PICK1 LCE3E CARHSP1 HADHB ADAMTS17 WRNIP1 MYO5C ATP5F1B CDK7 ZDHHC2 EIF3E PLA2G4D SVIL DUSP6 HMGA1 RND1 EPHX2 WDTC1 GGT6 CXADR FRMD8 CAMSAP1 GAD1 PCCB NMNAT2 KCNN4 LHX1 TXNL4A ENPP5 KSR2 AFAP1L2 CORO2B KLHL26 COX6B1 DENND4C MARCHF2 HID1 CNNM3 TMEM125 ELOVL7 STRBP CLDN9 PTPN6 THTPA GLUD1 PNPO ZDHHC3 CADM4 FAM120AOS CYB5R5 TRPT1 EIF2B2 DST ADGRL1 RHPN2 PRR15L PDRG1 DOP1B RPL39 PPP1R14C TBC1D30 UPK1B QPCT ZNF589 GPD1L RPL22 ABCA12 CLU LLGL2 RPS4Y1 EMP2 ADGRE2 TIPE3 SLC25A5 SLIRP THBD ARRB2 PLEKHG4 DNAJB1 S100A8 IL20RA HAGH EIF6 IER2 DUSP1 RPL5 MRPS9 PARD6A LGALS9 TP73 MEIOC GUCY1B1 BBOX1 DBNDD2 NDUFV2 EPB41L4A MACC1 STMN3 TSPAN3 TMPRSS11F HCAR2 ABCC3 KLK11 C2orf15 RBM4 CSPG5 IGSF9 GOLGA8B NEIL1 DCLK2 EZR RPS9 SERPINB9 DPP7 PCGF5 CTNNBIP1 UQCRH CEP76 MICB NPNT ATP5ME MAL2 VSIR ATP5MF NACA GLUL ACKR3 TPPP LIF GPRIN2 SIGIRR CLIP2 NALF2 DLG3 ACVR2B PACS2 SOD2 GATM VSNL1 TMEM170A EVA1C PLA2G4F SERTAD4 BTF3L4 TRIM56 TSPAN1 MAN2A2 NKPD1 ANO1 ACOT7 RETREG1 RAET1G RBP7 SERPINB1 UBE2I GSN IMPA1 ABCA2 HSH2D GRTP1 VDAC2 COBL CLCF1 SLC46A3 FAM221A EGR1 DNAJC6 TLL2 ATP10B ADCK2 KRT6C TJP3 CENPV ATPAF1 SLC15A1 LDLRAP1 C1orf226 CNTNAP2 CAPN12 ADGRF4 METTL26 LRRC7 ABLIM1 ESPN ARHGAP8 MOB3C SACK1B TSTD1 RPS20 FYCO1 ZFHX2 ATP5MC2 GAL RPS11 TIAM1 ACSF3 HES5 SINHCAF ARHGAP44 PIR ESRP1 IQCB1 SORT1 PTMA RPL19 RPL37 CEBPA PRRG4 EIF3L RSAD2 ATP1A1 BRD7 ARHGEF4 RPL27 KIF13A ADAP2 CROT RPL37A PACSIN1 EWSR1 ANXA8 SOX7 CA12 WNT4 RASA4 ZNF48 CD9 LOC102723996 GOLGA7B PRSS16 GOLGA8A JUP RARG RHPN1 CYP4F11 RPS17 SUN1 LAD1 AQP3 DNAJA4 NIPA1 GSR RPS25 YBX3 ID1 SEMA3B LRRC8A SYT12 MPP7 RAPGEF5 RPL12 SPTLC3 SIRT7 RPL11 TMEM63A NR4A1 ENTREP1 KRI1 RPL23A WNT10A UGT8 UPK2 CTSD TPP1 RPLP0 INAVA GM2A KRT23 SH3YL1 IVD TSC22D1 POLR1D NRXN3 SH2D4A NGFR PGAM5 PLA2G3 ELL3 ZBED5 LYPD5 GAREM1 GARNL3 FA2H ZNF638 BPIFC SEC22B NOS1 IL1RN GRIN1 MIF4GD DGAT2 HES4 NEFH ACADSB MYCL RPS3 COX7B EPB41L3 UNC5B PDGFA KCNH3 GRAMD4 CHCHD7 ATP5PF UBE2E1 SPTAN1 AHCY EXOC3 NLRX1 CRABP2 TIMP3 BCL6 UBE2G1 HDDC3 CD82 UNC13B GUSB NECTIN4 NEBL PODXL NLRP2 CYSTM1 KHNYN TPRG1L ASCL2 GCFC2 PHACTR3 LRPPRC C6orf132 STXBP1 BTF3 ENSA RPL35A SSBP2 SPRY1 FTSJ3 ZBTB7B IFIH1 ADAMTSL4 CYP2W1 FIG4 RPL36A RPS4X LTA4H KRT1 TGM4 DSC1 IGSF3 MAL LOXL1 SPRR2E ABHD4 CEMIP HSPD1 AIG1 DENND1C ALG3 FHL2 SERAC1 LGALSL SLC7A1 KLK6 KLF5 DSC2 ADPRS WNK2 PLLP HAP1 CLSTN3 SP6 MNMIP1 CMTM8 MIEN1 TOM1L1 RPS27 MST1R COL4A4 ACBD4 BICD2 FOXA1 IL6R KRT75 ATP6V0C CABLES1 TFCP2L1 CD55 KLF3 LMO7 HYPK NPIPA5 UBE2D4 TBC1D8 TMEM45B RPL26 ALDH3A1 PALD1 CPEB1 KRT16 BARX2 STK24 ASPRV1 RANBP9 REEP2 CCDC12 ADGRE5 ARRDC1 FMNL1 SBK1 BLTP3A OVOL2 ATG16L2 IGFL1 DAG1 AIF1L SEMA3A EGR3 P2RY2 CRACR2B EEF1E1 MTHFD2L CLIP4 RHCG HR CNTN1 FLNC FHIP1A TRPV3 SLC6A11 HSPB1 SF3A1 LCE3D ALDH4A1 RNF128 EPCAM SLC16A6 HES2 CDH2 PYM1 SEMA4A CRCT1 RPS24 RNF182 AIFM1 RCC2 ARAP2 TPM1 ECHDC2 ICA1 OLA1 PRSS8 NPTX1 CHST6 NECTIN1 JMJD7-PLA2G4B HSD3B7 TOP6BL CYTH2 ACACA PITPNC1 KRT17 CARMIL2 SLC38A2 B4GALNT2 TP63 ARHGAP27 JADE1 CYP4B1 PRDX2 NSUN7 TXNIP FRY E2F5 PLS1 AHR TGIF1 EPB41L4B GNL3 CLCA4 RAB36 ARHGEF37 REEP1 FHOD3 C1GALT1C1 NOLC1 MALL RAVER2 CCDC149 ABHD17C TMEM54 PCSK6 PKP1 FBXL16 PHYHIP IRF6 TGM1 SACK1C SLAIN1 C2CD4A KPRP FOXA2 CALB2 RPS19 PXYLP1 CRAT DAP3 LAT2 FARP1 ZNF620 ATP5PO LRAT PKN1 PRDX3 KRT5 POF1B FAM111B AK2 CTSH ERBB2 COX7C ATOSA SPRR2D SLC44A2 UBA52 SBSN ALOX12B SLC48A1 RPS15A CFAP298 PCBD1 LYNX1 PLPP2 KHK RAB11A SRC USP53 LARP1B MGST1 WEE1 SHF RAB17 SASH1 ENTPD6 ARVCF SLC4A11 REPIN1 TMEM186 LGR4 UBB ALDH1A3 PDCD2 RPL38 AGPAT3 KRT8 PEX1 CD24 SMIM3 MYEF2 COQ9 SLC16A5 CFD HSD17B8 RGL3 VSIG10 MAP7 HES6 KRT4 PNP SLCO3A1 WDR35 SCNN1A GCLC AK4 NDUFB9 RIPK3 NTSR1 MT1X TST EPHB2 MEIOB TSPYL5 PLEKHB1 PRDX5 NRK S100P KRT78 HMGB2 PRSS3 MAP2K1 PGAP3 IGFBP2 SYK ZSCAN16 CALML5 AMPD3 OXCT2 BUB1B-PAK6 SPATA13 OVOL1 PGAP2 MIOS MAPK6 MACF1 TOM1L2 NET1 FAM25A ZFP36 HCAR3 GNPNAT1 SLCO4A1 KRT6A PLAAT3 GRHL1 FXYD3 AMOT SLC25A19 CELSR1 UPP1 RGS2 PDK1 ERCC1 COL18A1 YIPF6 ACAT1 CCDC125 RPS8 MITF NAB2 CBX6 PODXL2 SYNM MBP TMEM63C CLIP1 MCUB SMOC2 PKP2 RHOF RPL23 TM7SF2 PGLYRP4 DDRGK1 VAMP2 EFL1 VGLL1 MGAT4A EAPP BICDL2 BKGD TRMT11 GDPD3 GPX2 ADAM15 INPP5K CTNND1 MUC20 CGN CUEDC2 KDSR RSL1D1 CLMN RAB27B DDAH1 CPT1A ENO2 DSP SLPI PPP1R9A CCNJL CKMT1A PPL ASPNAT SERPINB8 TOB1 RPS29 KLK7 IL1R2 C1orf210 LMTK2 SCCPDH FBXO25 KIT CGREF1 MAPK13 EXOC6 KLF13 REEP6 SEL1L3 CASTOR1 CRISPLD2 ATP5F1E RUNDC3A WASF2 FZD7 IL36RN COL4A3 FGFBP3 ADRB2 SPTSSB AAMP SPINK5 RHOV TDRP LGI2 ADI1 NCF2 MACROH2A1 DNER MYRFL SYNGR2 ZNF750 TMC5 FNBP1L TBC1D3C CALHM5 IRF5 COPS8 ENTPD2 RPA2 NIPSNAP1 FUT3 AQP9 CPNE7 BTRC PPP2R5A PTK6 IL1B SEMA4D CSRP1 MUC15 MOV10 CAMKK1 NOL12 ADIRF SMDT1 DYNLL1 WRAP73 TMEM170B HS3ST1 EML6 ETNK2 LYPD3 TUSC2 S100A12 EOMES RALGDS RPS26 MOAP1 IL18 SETD6 IGSF9B ID3 CTC1 SDR9C7 LCE1A CTSC VPS13C HTR1D PHF10 C11orf52 PWWP3B ATP9A PCID2 ITGB8 RAB38 EEF1A1 RPL4 FAM25C BNIPL RPL32 GRHL3 OSBPL2 PTCD3 NIPAL4 PLCH1 HINT3 PRDX6 CREG1 COX6C SCG5 DNASE1L1 SPRR1B FAM110C CHRNB1 ADRA1B SCEL TUT4 PPIP5K1 STAMBPL1 TFAP2C NADSYN1 CHEK2 MMP15 BEX2 HOXD9 BCAM FOXO4 RPL17 IGFN1 MAB21L4 AKR1C3 REEP3 NWD1 PCDH1 CYSRT1 VWA5A RABGGTA RGS16 ITGBL1 GAS2L3 GPM6B GPNMB GAB2 FTH1 JMJD7 SH3BGRL2 POLR3E CMIP PRR9 TIMP2 BDH1 GCHFR RALGAPA2 KIAA1958 VDAC3 STAU2 EFCAB12 SHMT1 DOCK3 PLEKHG6 CRYL1 ACP6 TRAP1 SUMF1 DSC3 LGALS9C EHBP1 MAFB LIPG RAET1L GRAMD2A PSIP1 EML5 SLC7A4 CIDEA KDM2A TMEM79 ILDR1 RASAL1 GPAT3 PRKCH NFKBIZ LRRC8B PPP2R2C SPTBN2 OLFML2A LRATD1 OCLN SHISA6 ANKRD65 CEBPB TRIB1 MCAT LY6G6C ENTPD3 BTG1 SRMS DHRS9 FCGRT ATP5MC1 CNFN DDX17 GSE1 ALDH3A2 PARD3B RPS15 CHMP4C RBM47 ZNF600 SCAMP2 C2CD2L TNNT2 NSMCE1 RRAD RPAIN STX19 LIPH RAB25 TMEM86A RINL NDUFS6 NFE2L2 SH3BP1 ATP1B3 SLC27A2 CBLC BCL2L11 EEF1A2 AP3M1 NBEAL2 RPS5 TDRD7 TPD52L1 SLC29A2 GKAP1 VWA2 OCIAD2 CTNNA1 PLEKHH1 MYD88 LAMP3 NHSL3 GSDMA EIF3CL CRYAB C19orf33 TLCD4 PIH1D1 MUC1 SLC12A6 UBE2H ARRDC4 PARP4 SMPDL3A GPRC5A CKMT1B ATP5MG RPL14 FGF2 TRAPPC4 BAG1 PARD6B ABCC1 SCD5 ETFB RPS13 RPS10 GLRB PPBP ABCG1 RPS12 KRT77 ATP6V1B2 CEACAM19 TRAPPC9 RAET1E MYO3B SULT1A1 LY6D ZSCAN31 TMEM38A IGFBP3 S100A9 TRAFD1 DUOX1 LIMCH1 KYAT1 UCP2 ANXA1 SMPDL3B TFEB NR2F6 GCH1 PGPEP1 MCTP1 DMTN CMTM4 TP53AIP1 KRT13 RPS21 CNOT12 SECTM1 AKTIP CES2 BRI3 CRB3 CLDN1 RPS3A FAM153A RGS9BP CDH16 BMP8B BRWD1 WNK1 HAS3 SLC25A39 NOXA1 BMP6 TMPRSS11E GPR15LG DHRS3 PPA1 SERPINB13 PI3 KLK13 RNASET2 PLAT SAMD10 IER5 MFSD6 GLTP DCDC2 MXD1 TTC9 KRT80 CAVIN2 SEMA5B CLDN4 RGCC WFDC5 TMOD2 SPATA6L AKAP13 ATP6V0A1 MTSS1 ST3GAL3 FABP5 BEND7 TYSND1 FAM162A PARM1 TSPAN14 ERCC3 CYP1B1 CCND1 TUBA4A GLB1L2 HOPX ASS1 CST6 FOS EPHX3 FBLN2 MOCOS KCNJ11 GJB6 EPHA4 ATOX1 NCOA7 CEACAM6 KIAA1671 RPS14 WFDC12 MKNK2 TPD52 SLC6A14 ATL2 GOLGA4 IGFL3 SLC9A7 RPL7A PLAGL2 CRYBG1 CRYBG2 WDR31 YTHDC1 CERS4 CTSV ABLIM2 MCL1 XDH PSMA3 STAP2 SAMD12 KLK8 SMKR1 SHROOM3 CST3 CAAP1 BID FURIN UQCRC2 HSPB8 CCNA1 RPL13 TMEM265 SLC5A1 TOMM7 HK2 TMEM205 PYGB BNIP3L NOTCH3 PLXNB1 TXNDC17 SH3GLB2 PERP PM20D2 ACAD8 SPPL3 NPEPPS MMRN2 PKIB PRSS27 UBALD2 CCDC120 EPS8 ABHD14A-ACY1 SOX13 KRT19 PRXL2A FOXQ1 SALL2 NT5DC3 KCTD1 TPT1 TBC1D4 GJB3 ECHS1 TRMT112 CNPPD1 KLF4 SHANK2 PADI2 ANKRD10 TMEM14A ANKH TMEM139 IGFL2 RAB3B COX4I1 MRPS25 EFNA3 EBPL NPIPB5 VIM GDPGP1 BAHD1 HPGD CLTB NRARP TJP1 PLA2G4B ERMP1 CXCL14 MAST4 IMPDH2 ESRP2 CERS3 NFASC TMEM106C ALDH3B2 HLA-G EPS8L1 ERBB3 EIF4E3 RNF141 SSH3 IDS ANXA8L1 PIGM TLCD5 ADSL KLK5 MANSC1 TDRKH GJA5 CXCL16 COQ8A NALCN DEGS2 KLHL2 ODC1 CFLAR ARL4D ITGB7 RTL6 ZBTB16 RMND5B CDK5R1 MFSD6L L2HGDH IMPA2 AK9 RPS23 SPTBN1 ARHGEF10L SPINT1 ADD2 ETFA BAG2 GLS2 ICAM1 DSG4 DUOXA1 CHMP2A GNAL ZNF185 TACSTD2 MAP3K14 FDPS CLIC3 LGALS9B SDCBP2 DHCR24 MCOLN2 DSG1 IGF2 B4GALNT3 GCA SULT2B1 FOXE1 HES7 ANKRD35 AKAP12 PLEKHA1 NMU ME2 NUP42 TNNI2 SLC2A1 MSANTD4 XKRX SERPINF1 RPTN SEC14L2 ARFGEF3 KRT14 HSD17B7 UFC1 SLC29A1 UCHL1 EEF1G ZNF83 IFITM2 IRX2 TTC39A LNX1 LAMTOR4 IQANK1 RASSF10 KLHDC4 RXRA ECM1 CKB TUFM CYB5A RPL27A METTL2A FLOT2 ESYT3 RPL28 CYFIP2 ARHGAP32 NSDHL PNPLA1 PTGES SEC11C KCNQ4 GUCY1A1 FGFR3 NLRP10 SCN9A COX5A RASSF5 THEM6

Column: NIHMS1538149-supplement-2.xlsx-Q_GSK-LSD1_6D_DOWN_GENES-GeneName
Caption: or DMSO, RNA-seq differential gene expression analysis identified many more genes as upregulated (863) (**Tables S1A**)
Genes (1347): MYH9 NAV1 PAG1 LMAN1 HSPG2 SH3BP2 SNPH C5orf15 PRRC1 CDH4 IL13RA1 CHST11 CCN1 MPP4 MFAP5 INTS6L NEDD4L RFLNB ECM2 CEP290 PEG10 FBXL2 TBC1D2 TMEM14C SLC2A13 MAN1A2 PDPN FAM171B ATP2B1 RHOBTB1 SEL1L LAMA3 SH3RF2 CALR AS3MT NEDD9 ITPKB PYGO1 GXYLT1 MSANTD3 FHL1 PGGHG IL32 RHBDF2 CCDC8 TMED10 SOCS2 PCNX4 PID1 PRICKLE2 ASIC1 THY1 CILK1 VAV2 NEFM LPCAT2 SLC27A6 SLC9A5 IFT57 IL10RB TSPAN17 LAMB3 POGLUT1 LCP1 FCRLA MICAL1 FMOD FADS1 ANKRD40 TOX SLC27A3 ADGRB2 POGLUT3 WIPF3 WNT5A PARP8 UTP20 DPYSL4 GNB4 APOE MMP14 HSP90B1 MAN2A1 ADAT1 ZNF792 MICAL2 POPDC1 MTMR2 TM2D2 CNTNAP1 CLMP IGFBP4 HYCC1 NOMO2 PHLDB2 OAS2 SMN2 CCND2 ZNF214 ZNF697 FAM110B ANKRD36C C3 LRP3 FRMD4A FRMD6 MX2 SUCO GHR CDC42EP4 CYGB AEN TTC7A PDE4D GDF11 HDGFL3 PTGFRN MAP3K7 TSHZ3 TXNRD1 BBS7 ZC3H12C PCDH7 LARP6 TSHZ2 LAMC2 FZD4 AJAP1 TNFAIP3 SLC39A1 TMEM200A CD1D DAGLA TAGLN UAP1 NRCAM SEC24A TCF12 B2M SPATA20 TPM2 LRP12 AMIGO2 KIRREL1 PPIB TMEM98 NFATC1 CCSAP MEF2C EFNB3 DCTN1 KIF7 COL4A2 UBE2E3 PELI1 TUBB6 IL1A GALNT2 UBTD1 CREB3L2 PLXNA1 NBN SLC39A13 LRP4 NRG1 TLR3 FBXL7 COL5A1 AAK1 IL6ST TCP11L1 SLC7A2 HSPA5 GBP3 LY6K CLIP3 INHBA ASCC3 KATNAL1 TES CEP57L1 C18orf54 CLSPN DGKZ TRIM3 IFI30 CXCL1 SLC2A6 HDAC9 PPP6R1 DERL2 USP24 FEZ1 FOXM1 SYT11 P4HA2 EHD3 IBTK PDIA6 ZNF141 RGMB RHOB GLI3 CDK2AP1 TMEM35B ITPR2 ROR1 EHD1 EXT2 CCND3 PRDM8 TNFSF4 GPC4 LAMA1 ARHGEF28 ACO1 AIDA TENT5A SLC7A11 ZNF280B TESK1 NRIP3 RTN2 TSPAN5 GNPTAB RTTN DENND2A TNFSF15 LEF1 CLTC CLDN11 EDNRA NLGN2 ALDH2 ZNF318 STAMBP PTPRZ1 PTPN20 LRP1 PSMB9 KCTD12 SCARA3 SEMA3C GPR176 ANO6 ITM2C CPLANE1 MANF SYNE1 TAPBP CD47 PCYOX1 PALM2AKAP2 SEC61A1 CDH11 DOCK1 LRP10 SRPX SNX21 VASP SIRT2 ADAM9 HEATR5A DNAJC1 FILIP1L SANBR STARD3NL INSYN2B ARID3A BLVRB NACAD FGD6 SULT1A4 PPP1R12C GRB10 EVI5 SLC36A4 DAB2 CPED1 GPATCH2L STON2 CDC50A IQSEC1 MCAM COL1A1 KCNJ15 MAPKAPK2 AFF4 GASK1B SEMA5A ADCY9 DZIP1L INPP4B APC PTPN11 PLAU FSTL1 PEAR1 TJP2 PLAGL1 FLRT2 SSR2 MYO9B TGFBR2 MOB1B NFKB2 GREB1L JAZF1 COLGALT1 LPP TMED7 MAP1B LRRC59 BNIP3 LIPA ARSJ ARMCX1 CPM NRGN EVC B3GLCT ADAMTS1 ZFP36L1 FZD2 RNF144A SLC35B4 SMARCD3 PTPRM TGFBI SPARC PHC1 L1CAM TMTC3 NT5DC2 DNAJB11 C6orf89 APOL6 GNG11 F2R STK10 COL12A1 LIFR TMED8 LPCAT3 CREB3 ITM2A NEK6 NSF IL7R NBPF1 COL3A1 RPN2 ASPH FBXO2 RAC3 PCDH18 ACVR1 GALNT10 PCNX1 GLI1 CSRNP2 RPL22L1 CTNNAL1 C2CD2 NRAS ECE1 SMC6 RAB8B SGTB IFNAR1 EPB41L2 EFHD2 CD83 GPR3 LYPD6 HERPUD1 MACF1 DNAJC10 ARMCX2 PNPLA6 SLC39A6 ADAMTS12 PRKD3 TBC1D8B ARHGAP31 WNK4 EXT1 STARD4 PDLIM4 MMP19 PABPC4L COL11A1 KIDINS220 USP35 IGFBP6 DPYSL3 ITGA1 COG6 ADISSP ZNF81 DCPH1 ATG4A BCAP29 SPIRE1 DISP2 SH2D5 PDE5A SESTD1 SOAT1 CDCP1 ROCK2 NXPE3 AZI2 MCFD2 NEFL PIK3CD PDIA4 GDPD5 CEP170B DOCK11 CATSPERQ WIPI1 PLCD4 PIP4P2 RUSC2 FABP3 PHF20L1 LAMB1 AP3S1 SFRP1 ANKDD1A THBS1 AOX1 NDUFC2-KCTD14 EVA1A CDK18 GOPC RELB PSMD2 DUSP11 CYP4V2 ITGA5 FRMD4B CDH24 TCF7L1 CDH10 SPCS3 RAB11FIP5 CELF1 DRAM1 ATP7B RALGAPB GLCE CRTAP DPY19L3 RBFOX2 IL33 HLA-A CDC42EP5 PGM3 ARHGEF26 RAB32 GCOM1 CIB2 SLC4A3 CIBAR1 GNG12 RBMS1 EMP3 SLC30A1 MAP1A SLC30A4 ADARB1 DNAJC3 BIRC2 STAC TMEM44 FAM219A PLXDC2 MEGF9 IVNS1ABP HOOK3 NUCKS1 XPC UGGT1 SLC25A46 ZHX1 GPRIN1 TNIK C1R CYBA MLEC ARHGAP18 LDLR PTAR1 WARS1 MYDGF WSB2 TP53I11 ZHX3 TOMM40L RABAC1 SHCBP1 ITGB1 NYAP1 TMED9 FAM167A CEP97 TC2N TCEAL7 PAPLN HLA-B ADAMTSL1 CAV1 RASSF8 ARFGAP3 FSTL3 DNM3 VANGL2 ISL1 FSCN1 TMSB4X SLFN12 ROBO1 MRAS NCSTN HEPHL1 RAP1B SV2A ATP11C FBLIM1 TUBA1A CHFR ZFP36L2 TSPAN4 SLC12A2 ARPC1B RBP1 HMGCS1 ALDH1L2 EXTL2 STON1 OSBPL8 ACTR3 ZNF703 PLOD1 MON2 FZD8 CTSZ LRRC61 PARVA CACNB1 SEMA3D KDELR2 SLC35F3 SNTA1 FOXD1 DNAJB9 MICAL3 ASAP2 EIF2AK4 WFS1 MAML2 NFE2L3 PEA15 SCN2A NTM PLCL2 VCAN CHD9 SACK1A DRC11 MAP9 TMEM132A DCUN1D4 ZFP90 MAGT1 MMP2 MLLT11 CD274 MARCKS TCEAL8 MID2 PICALM TCF19 CLASP2 PTPRK CYP27B1 PRCP MESD CHST2 ORAI1 PTGS2 TRPS1 EMC1 COPA PDE1C RSU1 ITPRID2 GNAI3 DZIP3 CPE ZNRF1 RHOC CORO2A REXO2 COL6A1 COL16A1 NTNG1 FAXC USP11 KRT34 NLGN4Y FAABTP ANKRD50 TMCC2 PRICKLE1 SMARCA1 MECOM CEP85L MYH15 MELK CAPN5 TTC7B PDE4DIP KAT6A GOLIM4 GJC1 AKT3 MEX3A MYADM DIXDC1 COL5A3 CCM2 EFNB1 ZFYVE16 TBC1D9 SEPTIN11 SLC25A24 G0S2 CEP170 FNDC3B ERO1A MAMDC2 SLC10A2 SEMA6D LYSMD3 TBC1D16 HYI JAG1 ENC1 DSEL THSD4 CSF1 POGLUT2 SLC41A1 ANXA5 LGALS1 BCHE TMEM45A ARHGAP21 SLC16A9 RBPMS LSS MTMR4 DLC1 DIAPH3 GPAA1 DCLRE1B BACE1 SDK2 BMPR2 TRAF3 BMP4 E2F7 PRR5L COL5A2 SLC2A4RG UGP2 JUN SLITRK5 MYLK THRA CERCAM ZNF518A KRABD3 GLT8D2 RASSF9 GNA12 PCBP4 EFR3A FMN1 SDC2 UGDH CD276 CD63 CSMD2 KRT222 P4HB HHAT COL27A1 COL17A1 MARCHF4 CCSER2 SIRPA MTPN MAP3K2 SLC39A7 ANOS1 TXNDC15 RNF14 PCSK7 GPR180 SNX7 NT5E DCBLD2 GALC CIT CMTM3 STRADB VOPP1 ADAMTS6 FAT1 GNG2 GBP1 FRMPD4 EXOC5 MET HAPSTR1 PIK3C2A NR2F2 ARL4C POFUT2 ANKIB1 UHRF2 CDC42BPA ANKRD13A PAK1 MAN1B1 PDLIM7 GLT8D1 MAGED2 SSR1 EOGT GPC6 SERPINH1 AP2M1 NF2 MMP3 CREBRF SPOCD1 WDR91 CTIF COMMD3-BMI1 ITGA4 TLN2 TRIO WNT5B ARFGAP1 NCK2 MAGED1 SEMA7A RHOQ TNFRSF10B HHIPL1 CAPN2 ZBTB47 TMEM41B NXPH3 ARSK DDIT4 ZDHHC8 TMEM39A IFNK MGAT5 PRDM5 BEND6 SDF2L1 RFTN1 KCNQ5 CCDC90B TNS3 IL24 ENAH TRIB2 APOL2 CMBL BPNT2 HHIP AREG TGFB1 L1TD1 FAS YIPF5 SERPINE2 ITGB5 MME MAP3K3 SLC7A8 ARMC8 APAF1 CANX ADAMTS4 CDK17 ADH5 SSH2 TENM3 DLG4 SGCE FGF5 STT3A IMPDH1 GARRE1 LIMA1 STAM2 EDEM1 FBLN5 ANTXR2 SLC9A6 P4HA1 CD163L1 SCPEP1 PRKAB2 OTULINL FKBP1B MCC TMSB15B MGAT5B B4GALT1 XYLT2 FKBP14 TRIML2 NOMO1 HLA-C MTR CDC42EP2 CA13 CSF3 CNN3 KDELR3 CKAP4 MB21D2 DPP9 ACTN1 QSOX1 KCND1 HERC6 PDCD1LG2 ZNF358 KRR1 EXTL3 WDR41 COPB2 ACSS1 SCRN1 CDH13 ACSL4 SHANK3 ESYT2 IFI44L LPIN1 SLC16A7 PRSS23 TBC1D1 FER PTPRU ENTPD7 UGGT2 ANKRD33B COL1A2 GMPPA UHMK1 OSBPL6 PLA2R1 MMP10 FAM168A VAMP4 ZNF827 MAGEE1 CSRNP3 LOXL2 ZFP42 SNAP23 RRBP1 TGIF2 CCDC68 STS KDM6A MPDZ RELT NPR2 PPIP5K2 ZNF532 SH3BGRL TMED7-TICAM2 NUMBL SGCB SYT1 RNF180 CAMK4 PAPPA ABCG2 DDX60L C4orf46 EFEMP2 CREB3L1 NCKAP5L GAS6 SDK1 CDK2 FSD1 TEAD2 PLD3 SLC39A14 ARHGAP29 PLA2G7 TWF2 TPM3 PPP3CA TBX3 ANKRD11 TLN1 SLC8A1 HTT RBM24 DNAJB4 STEAP2 DENND2B ARTN PLOD3 RCN1 IL1R1 RBBP9 SLC9A1 DSG2 VAMP7 MSANTD3-TMEFF1 RAB23 SCARB2 AZIN1 FBXO22 ETS1 UBR1 ANTXR1 MAP6 DUSP16 NUAK1 APBB1 CTSL PRKACB TNFRSF1A SPATS2 NID1 CDR2L LNPK TMEM263 SLIT3 SPHK1 LPIN2 VPS54 LHFPL6 MCRIP1 APBB2 ST3GAL4 COL22A1 GGH ADCY7 PDK3 SSR3 ELL2 NEXN ST6GAL1 BRCA2 PIP4K2C PGRMC1 KIF3A GRK3 SAMD9L PRKCA DNAJC13 OSTC PRTFDC1 PUS7L TBKBP1 GCLM COL8A1 SPATS2L SLC35A5 BACE2 ARID5A ROR2 IFITM3 PANX1 SH3KBP1 MAP4 S1PR3 C11orf24 IL31RA MAP7D1 SESN2 OSBPL11 FGFR4 ENG PEX5L NAGLU MAF ALDH1B1 HEXA TUBA1B PCTP MGLL NTN1 RAB27A STT3B CSGALNACT2 EGFL7 CFL2 ERAP1 FAXDC2 PLBD2 FAT4 AP2B1 CEACAM1 ADAM19 SLC16A1 SLC4A4 TXNDC11 RAI14 ITGAV PKM CD40 OSTM1 RNF152 KIF21B NEDD1 PAPSS2 RTN4 SEC31A ANXA6 ABI3BP CALD1 PRSS12 MAPK11 APLN PDE8A HGSNAT PLEKHO2 RTL8C CASP7 BRSK1 ARMCX4 TRO CBX1 CSMD3 NYNRIN HEG1 GLIS3 TAB3 TPST1 GPX8 BACH1 GLG1 UBA6 PAQR3 NRBP2 TADA3 HSPA13 PLEKHO1 OSBPL7 H3-7 FKBP9 IFT81 F3 SUGCT MARVELD1 PGAP4 REL SCMH1 ZBTB8A TRAM2 LAMC1 RBMS3 NECTIN3 CCDC80 GRIA1 ILK OLFML3 OPTN CCDC71L POMGNT1 PCSK9 ARHGAP42 DUSP23 RNF24 CRELD2 TLL1 NUCB1 COL4A1 PHLDB1 HACD4 ANO4 TTLL7 CDK6 ABL2 P3H3 SCUBE2 APLP2 XAF1 PXN CCN2 CRYZL2P-SEC16B PXDN DKK3 CHSY3 STRIP2 SACS DZIP1 HYOU1 GALM DAP DOCK4 INSIG1 RRAS NOD1 AADAT MYO10 PPFIA3 NUDT15 SEMA4F ALCAM CLN5 EVI5L BCAT1 KIF3C BOC ZBTB41 TCEAL3 SYNPO GRK5 ZC2HC1A CSPG4 CHSY1 HOXD8 PLOD2 HTR7 C1S HMCN1 KRTAP2-3 DPY19L1 MEIS2 RET TGFB2 SMURF2 DNAJB14 SLC25A30 PCSK5 ROBO2 BASP1 TAP1 THBS2 MEIS3 SCN8A IFI6 TNC ZNF711 IFIT3 SCN4B KIF23 SLC22A17 VEGFC ABCC4 RUSC1 ESM1 BMERB1 SDCBP ARHGEF40 PIAS3 DOCK7 SPRED1 RASA3 FBN1 POSTN GSTM2 SULT1E1 THSD1 SPP1 NDST1 RELL2 ERICH2 MAN1A1 SORL1 MYCBP2 NAV3 IKBKE ST8SIA4 SMARCD1 ANKRD6 PKD2 KITLG TNS1 GALNT14 DHX29 CHPF2 LPGAT1 TGFB1I1 MATN3 BCAR3 CTSK RASGEF1A ATP2C1 IL12RB2 FMNL3 PTAFR ZNF618 FOXN3 RIPOR1 ABL1 RPS6KC1 ZNF275 CCBE1 B4GALT6 RALA PLEK2 PIK3CA P3H2 SYNC NRSN2 DEPDC7 PLK2 HERC5 C11orf68 SLC35C1 ATN1 FBN2 TEDC1 PLEKHA5 TMED5 POU2F2 SMPD1 SLC6A15 CHD3 RNASE4 DCBLD1 HIVEP3 HAS2 PPM1K HERC1 SDC3 SPDL1 EHD4 TMX1 PGM2L1 LRRC3 RELL1 KLHL5 FAM114A1 CUL4A ERBIN CIC DTX4 MOB3B SEC23A TSPAN9 IDH1 AXL C12orf75 TWSG1 FN1 FKTN RAC2 GPR161 MVD TRIB3 B3GALNT1 MICALL2 MYBL1 RPN1 GPR68 OBSL1 MAP4K2 SYNE3 MTCL2 LPXN MMP1 ABCA1 RAP2A PHACTR1 TRIM5 XYLT1 JAK1 NKX3-1 DSE MPP1 S1PR1 CIP2A PIGK B3GNT9 PTPRG LUZP1 CALU PPFIBP1 MAGEH1 FYN OAS3 SLC33A1 TNF GOLM1 SURF4 KCTD10 GEM B3GAT3 PDIA3 ST8SIA2 CDV3 CHAC1 SLC2A9 L3MBTL3 DMXL2 TTC3 DOCK10 ADAM10 UBXN2A GALNT6 BMP1 KLF6 CTSS MTMR10 WASHC4 MYO5A PDP1 NOL4L PALS1 SEC24D ZNF462 SZRD1 PDGFC FKBP11 AK5 CEMIP2 CDKL5 CAVIN3 LNPEP ITGB6 NRP1 PI4K2B TGM2 TMEM214
